Paper: PMC12072133
Gene lists read by software from the paper's tables and supplementary files (Rummagene). Names were converted to human gene symbols, whatever the organism studied; row order is not kept.

Column: cancers-17-01591.nxml-Table_A1-Target
Genes (11): AXL, CEACAM5, EGFR, ERBB2, ERBB3, FOLR1, MET, NECTIN4, PTK7, ROR2, TACSTD2
